Paper: PMC12749366
Gene lists read by software from the paper's tables and supplementary files (Rummagene). Names were converted to human gene symbols, whatever the organism studied; row order is not kept.

Column: 41598_2025_28551_MOESM2_ESM.xlsx-Table_S3-Table_S3_The_670_prognostic_LLPS-related_genes_in_the_TCGA-LIHC_cohort
Genes (666): ABI2 ACP1 ACSL3 ACTG1 ACTL6A ACTR3 ADISSP AGAP1 AGAP3 AHSA1 AK2 AKR1B15 ALDH2 ALDH5A1 ALDOA ALYREF ANAPC1 ANG ANKRD24 ANLN ANP32E ANXA10 ANXA2 ANXA5 ARHGAP1 ARHGAP39 ARHGEF2 ARL8B ARPC1A ARPC2 ARPC4 ASF1A ASF1B ASPM ATAD3A ATAD3B ATG3 ATIC ATP1A1 ATP2C1 AURKA AURKB B3GAT3 BARD1 BBS7 BCOR BCORL1 BIRC5 BLM BMS1 BRCA1 BRIX1 BRSK1 BTF3L4 BUB3 BZW2 CACYBP CAD CAMSAP1 CAND1 CAP1 CAPG CAPRIN1 CAPZA1 CBX1 CBX2 CBX3 CCAR1 CCDC110 CCDC127 CCDC137 CCDC34 CCDC59 CCDC77 CCDC86 CCDC88A CCDC93 CCNA2 CCNB1 CCNE2 CCNF CCT2 CCT3 CCT4 CCT5 CCT6A CCT7 CCT8 CDC20 CDC25B CDC25C CDC27 CDC42 CDCA4 CDCA7L CDCA8 CDK1 CDK2 CDKN3 CDV3 CEBPZ CENPA CENPF CEP131 CEP135 CEP19 CEP41 CEP55 CEP85 CFL1 CHAF1B CHCHD3 CHD4 CHEK1 CHML CHMP4B CHORDC1 CIT CKAP2 CKAP4 CKAP5 CLIC1 CLTC CMSS1 CNOT10 CNOT11 CNOT6 CNTNAP1 COPB1 COPB2 COPG1 COPS7B COPS8 CORO1C CPAP CPS1 CPSF2 CPSF3 CPSF6 CSE1L CSNK1D CSNK1E CSNK2A2 CSTF2 CTSC CUL4B CYRIB DAZAP1 DCAF13 DCTN2 DDOST DDX1 DDX10 DDX11 DDX20 DDX27 DDX31 DDX50 DDX52 DDX55 DDX56 DENR DHX30 DHX37 DHX57 DIRAS2 DKC1 DLAT DLGAP3 DLGAP4 DNAJB4 DNAJC13 DNAJC6 DNAJC7 DNAJC8 DNM1L DNMT1 DNTTIP2 DROSHA DTL DUSP11 DUSP12 DVL3 DYNC1H1 DYNC1LI1 DYNLL1 DYRK2 EBNA1BP2 EDC3 EED EEF1E1 EFTUD2 EHD1 EIF1B EIF2A EIF2B1 EIF2B4 EIF2S1 EIF2S2 EIF2S3 EIF3B EIF3D EIF3I EIF3M EIF4A3 EIF4E EIF5A2 EIF5B ELMO2 ELOVL1 EMC1 EMG1 ENO1 EPB41L2 EPO ESF1 ESPL1 ETF1 EWSR1 EXOSC10 EXOSC2 EXOSC3 FABP5 FAM161A FAM50A FANCA FANCD2 FANCI FARSB FEN1 FTCD FTSJ3 FUBP1 FXR1 G6PD GAPDH GDI2 GEMIN2 GEMIN5 GIT1 GLRX3 GNA14 GNAI3 GNAZ GNB1 GNL2 GNPDA1 GOT2 GPATCH4 GPC1 GPD2 GPRIN1 GPSM2 GRB2 GRIN2D GRPEL2 GTF2H1 GTF3C2 GTPBP4 H2AX H2AZ1 HAGH HDAC1 HDAC2 HECTD3 HINFP HMGA1 HMGB2 HMMR HNRNPA3 HNRNPL HNRNPLL HNRNPM HNRNPR HNRNPU HOMER1 HSF2 HSP90AA1 HSPA4 HSPA8 HSPD1 HSPH1 IARS1 IGF2BP3 IHO1 IK ILF2 INCENP IPO7 IQCB1 ISG20L2 JMJD6 KATNA1 KCTD6 KDM1A KHDRBS1 KIF11 KIF14 KIF15 KIF18A KIF23 KIF2A KIF2C KIF3A KIFC1 KLC2 KNOP1 KPNA2 KPNA4 KPNB1 KRI1 KRT17 LARP4B LBHD1 LDHA LIMK1 LLPH LMNB1 LMNB2 LMO4 LRPPRC LRRC47 LRRC59 LSM10 LSM12 LUC7L3 LYAR MACROH2A1 MAD2L1 MAD2L2 MAP7D1 MAPKAPK5 MAPRE1 MAPT MARCKS MARCKSL1 MCM2 MCM3 MCM4 MCM5 MCM6 MCM7 ME2 MED10 MED6 METTL1 MEX3A MEX3C MFF MKI67 MPHOSPH6 MPP2 MRPL17 MRPL3 MRTO4 MSH6 MTARC2 MTHFD1L MTPAP MYB MYCBP NAP1L1 NAP1L4 NAT10 NCAPG2 NCBP1 NCDN NCOA5 NDC80 NDE1 NDRG1 NEDD1 NEK2 NIFK NLE1 NOC2L NOL10 NOL11 NOL6 NOL9 NONO NOP56 NOP58 NPM1 NRAS NSUN5 NUCLEOLIN NUDC NUF2 NUP155 NUP205 NUP210 NUP85 OBI1 OGG1 OLA1 ORC1 PA2G4 PABPC4 PAK1IP1 PCBP2 PCNA PDCD11 PDCD6 PDE2A PDK3 PES1 PFDN4 PFKP PFN2 PGAM5 PGD PGK1 PHC2 PHF6 PIAS2 PIP4K2A PJA1 PKM PLK1 PLK4 PLXNA1 PNO1 PNPT1 POC5 POLR1A POLR1F POLR1G POLR2H POLR3A POP1 POP7 POU2F1 PPFIA3 PPFIA4 PPIA PPIH PPIL1 PPME1 PPP1CB PPP1CC PRC1 PRDX1 PRKAR2A PRKDC PRKRA PRPF18 PRPF19 PRPF3 PRR7 PSMA5 PSMA7 PSMB2 PSMC3IP PSMD1 PSMD11 PSMD13 PSMD14 PSMD2 PSMD6 PSME3 PTBP2 PTGES3 PTK7 PTTG1 PUS1 R3HDM1 RAB10 RAB35 RAB7A RAC1 RACGAP1 RAD51 RAE1 RALA RAN RANBP1 RANGAP1 RAP1A RAP1GAP RARS1 RASSF1 RBBP4 RBM12 RBM14 RBM15B RBM17 RBM19 RBM28 RBM45 RCC1 RCC2 REXO4 RFC2 RFC4 RIC8A RNASEH1 RNF2 RNF25 RNF8 RNPS1 RPF1 RPF2 RPL17 RPN1 RPN2 RPP38 RRM1 RRP12 RRP36 RRP8 RRP9 RSL1D1 RTCA RTN3 RUVBL1 S100A16 S100A9 SAC3D1 SAE1 SASS6 SCIN SCRN1 SEC14L2 SEPTIN11 SERBP1 SET SF1 SF3A3 SF3B2 SF3B6 SFN SFPQ SGSM1 SH3GLB1 SIRAL1 SLBP SLC25A22 SLC2A1 SLC39A1 SMARCD1 SMC4 SMNDC1 SMYD5 SNAPC2 SNRPA SNRPA1 SNRPB SNRPB2 SNRPD1 SNX5 SORD SPAG5 SPAST SPATS2 SPDL1 SQSTM1 SRI SRP68 SRP72 SRPRB SRRT SRSF1 SRSF10 SRSF2 SRSF3 SRSF7 SRSF9 SSB SSRP1 STIL STIP1 STK32C STK39 STRN4 STX1A SUB1 SUMO2 SUV39H2 SYNCRIP TACC3 TAGLN2 TALDO1 TARDBP TARS1 TBCB TBP TCOF1 TCP1 TIMCC TIMM23 TIMM9 TKT TLK2 TMEM126A TMEM201 TNPO1 TOE1 TOMM34 TOMM40L TOP2A TOP2B TOPBP1 TPI1 TPM3 TRAPPC3 TRIB3 TRIM28 TRIM44 TRMT10C TRMT6 TROAP TSLIG3A TTK TUBA1C TUBA4A TUBG1 TXLNA U2AF2 UBA1 UBAP2 UBAP2L UBL4A UBTF UHRF1 UPF3B UQCRHL USP13 USP21 USP39 UTP18 UTP6 VBP1 VPS29 VPS35 VPS45 VRK1 VTA1 WASF1 WASF2 WDR12 WDR3 WDR43 WDR55 WDR62 WDR75 XPO1 XPO5 XRCC5 XRCC6 XRN2 YARS1 YEATS2 YME1L1 YTHDF1 YTHDF2 YWHAB YWHAH YWHAQ YWHAZ ZBTB35 ZC3HAV1 ZCCHC17 ZCRB1 ZNF207 ZNF346

Column: 41598_2025_28551_MOESM2_ESM.xlsx-Table_S4-Table_S4_Subtype-specific_genes_in_this_study
Genes (1436): A1BG A1CF A2M AADAC AASS ABAT ABCA6 ABCA8 ABCB10 ABCB11 ABCB4 ABCC1 ABCC2 ABCC6 ABCG2 ABCG5 ABCG8 ABHD14B ACAA1 ACAA2 ACADL ACADS ACAT1 ACBD4 ACMSD ACOT12 ACOT4 ACOX2 ACSL1 ACSL5 ACSM2A ACSM2B ACSM5 ACSS3 ACTL6A ACY3 ADAM9 ADAMTS17 ADCK2 ADH1A ADH1B ADH1C ADH4 ADH6 ADHFE1 ADI1 ADM2 ADORA2A ADRA1A ADRA1B AFM AFP AGBL2 AGMO AGPAT5 AGR2 AGRN AGXT AGXT2 AHCY AHSG AJUBA AKR1C3 AKR1C4 AKR1D1 AKR7A3 ALAS1 ALB ALDH1L1 ALDH2 ALDH4A1 ALDH6A1 ALDH8A1 ALDOA ALDOB ALG3 ALPL ALYREF AMACR AMBP AMDHD1 AMT ANG ANGPTL3 ANGPTL4 ANLN ANO1 ANO9 ANXA10 ANXA13 ANXA2 ANXA5 AOX1 AP1M2 AP4E1 APCS APEH APOA1 APOA2 APOA5 APOB APOBEC3B APOC1 APOC2 APOC3 APOF APOH APOM AQP11 AQP9 AR ARG1 ARHGAP11A ARHGEF2 ARID3A ARL4C ARL4D ARMC1 ARMCX3 AS3MT ASF1B ASGR1 ASGR2 ASL ASNS ASPDH ASPG ASPM ASS1 ATAD2 ATOH8 ATP1A1 ATP1B3 ATP2B2 ATP6V0E2 ATRN AURKA AURKB AZGP1 B3GNT3 BAAT BACE2 BAIAP2L2 BAK1 BAMBI BAP1 BBOX1 BCL2L14 BCL9 BCO2 BDH1 BEX2 BEX3 BHMT BHMT2 BICC1 BID BIRC5 BLMH BLVRA BMF BOK BPIFB2 BRME1 BTNL9 BUB1 BUB1B C11orf96 C12orf75 C17orf58 C1QL1 C1R C1S C1orf115 C2 C2orf72 C3 C4BPA C4BPB C6 C7 C8A C8B C8G C9 CA5A CA9 CABLES2 CAD CALML6 CALU CAPG CAPN5 CASP3 CBFA2T2 CBX1 CCDC107 CCDC142 CCL15 CCL16 CCL20 CCL25 CCNA2 CCNB1 CCNB2 CCNE1 CCNG1 CCNYL1 CCSAP CD14 CD24 CD5L CD81 CDC14A CDC20 CDC25B CDC25C CDC45 CDC6 CDC7 CDCA3 CDCA4 CDCA5 CDCA7 CDCA7L CDCA8 CDHR5 CDK1 CDK16 CDK2 CDK4 CDKN2A CDKN3 CDO1 CDR2L CDT1 CEACAM1 CEBPA CEBPG CECR2 CENPA CENPF CENPM CENPU CENPV CENPW CEP250 CEP55 CERS4 CES1 CES2 CFB CFH CFHR1 CFHR2 CFHR3 CFHR4 CFHR5 CFI CHAD CHAF1B CHD3 CHDH CHI3L1 CHKA CHPT1 CHRNA4 CHST13 CIP2A CKAP2L CKAP4 CKB CKS2 CLDN15 CLDN2 CLDN3 CLDN4 CLEC3B CLGN CLIC1 CLN3 CLSTN1 CLYBL CMBL CMTM3 CMTM8 CMYA5 CNDP1 CNKSR2 COCH COL1A1 COL1A2 COL3A1 COL9A2 COLEC10 COXFA4L2 COXFA4L3 CPB2 CPED1 CPN1 CPN2 CPS1 CPT2 CREB3L3 CRHBP CROT CRYL1 CSAD CTH CTHRC1 CTNND2 CTSC CTSF CTSO CTSV CUX2 CXCL1 CXCL2 CXCL5 CXCL6 CXCL8 CYB5A CYB5D2 CYBA CYP11A1 CYP17A1 CYP1A1 CYP1A2 CYP27A1 CYP27C1 CYP2A6 CYP2A7 CYP2B6 CYP2C8 CYP2C9 CYP2D6 CYP2E1 CYP2J2 CYP39A1 CYP3A4 CYP4A11 CYP4A22 CYP4F11 CYP4F12 CYP4F2 CYP4F3 CYP4V2 CYP7A1 CYP8B1 DAB2 DAO DBN1 DCDC2 DCP2 DCXR DDC DDO DDR1 DECR1 DENND10 DENND11 DEPDC1B DEPDC7 DEPTOR DGAT2 DHODH DHRS1 DHRS2 DIAPH1 DKK1 DLGAP5 DMGDH DMKN DNAH1 DNAJB11 DNAJC4 DNASE1L3 DNM1 DNMT1 DPP9 DPYS DRAM1 DRAP1 DSG1 DSG2 DSN1 DTD2 DTL DTX3L DTYMK DUSP1 DUSP9 DYNC2I2 E2F1 E2F8 ECE2 ECHDC2 ECHDC3 ECHS1 ECM2 ECT2 EEF1A2 EGLN3 EHHADH EIF4EBP2 ELF4 ELFN1 ELOVL2 ELOVL7 ENAH ENG ENHO ENO1 ENO2 ENPEP EPCAM EPHA1 EPHX1 EPHX2 EPPK1 EPS8L3 ESR1 ETFDH ETNK2 ETNPPL ETV4 EVA1A EXO1 EZH2 EZR F10 F11 F12 F13B F2 F7 F9 FABP4 FABP5 FAH FAM111B FAM149B1 FAM177A1 FAM222A FAM241B FANCG FANCI FBLIM1 FBLN1 FBLN5 FBLN7 FBP1 FBXO2 FBXO22 FBXO31 FCN2 FCN3 FEN1 FETUB FGA FGB FGFR3 FGG FGGY FGL1 FITM1 FKBP10 FLNA FLNB FLVCR1 FMNL2 FMO3 FMO4 FMO5 FNDC4 FNDC5 FOLR1 FOXJ1 FOXM1 FOXN2 FRAT1 FRAT2 FSCN1 FST FTCD FTH1 FUBP1 FUOM FXYD2 FXYD3 FZD1 FZD5 G6PC1 G6PD GABARAPL1 GADD45A GADD45B GADD45G GAL3ST1 GALK1 GALM GALT GAMT GAS6 GC GCAT GCDH GCGR GCKR GCNT3 GFRA1 GHR GINS1 GINS2 GIT1 GJB1 GLIS2 GLS GLT1D1 GLTPD2 GLYAT GLYATL1 GM2A GMEB2 GMNN GNAT1 GNMT GNPNAT1 GOLM1 GOT1 GOT2 GPC3 GPD1 GPER1 GPIHBP1 GPLD1 GPSM1 GPT GPT2 GPX3 GPX7 GRAMD1A GRB7 GREB1L GREM2 GRHPR GRK6 GSDMD GSTA1 GSTM1 GSTO2 GSTZ1 GTSE1 GYS2 H1-0 H2AC25 H2AX H2AZ1 HAAO HACL1 HADH HAGH HAMP HAO1 HAO2 HBA2 HBB HCN3 HDAC5 HEMK1 HGD HGFAC HIBADH HID1 HIF1A HILPDA HJURP HJV HKDC1 HLF HMGA1 HMGB2 HMGCL HMGCS1 HMGCS2 HMGN4 HMMR HNF1B HNF4A HOMER3 HP HPCAL1 HPD HPN HPR HPX HRCT1 HRG HSD11B1 HSD17B13 HSD17B14 HSD17B2 HSD17B4 HSD17B6 HSD17B8 HSPA4 HSPB1 HSPB9 HYAL1 HYKK IARS1 IER3 IFI27 IFIT1 IFITM1 IFNGR2 IFT52 IGF2BP2 IGFBP1 IGFBP2 IGFBP3 IGFBP4 IGSF23 IGSF3 IKBKE IL11RA IL17RB IL17RE IL22RA1 IL27 IL6R ILRUN IMPDH1 INHBC INMT INSIG1 INTS7 IP6K1 IQCN IQGAP1 IQGAP3 IQSEC1 IRAK2 ISOC1 ISYNA1 ITGA3 ITGA5 ITGAL ITGAV ITGB4 ITIH1 ITIH3 ITIH4 ITIH5 ITM2C ITPK1 ITPR3 IVD JADE3 JPT1 KCND3 KCNJ8 KCTD17 KCTD6 KDM8 KHK KHNYN KIF11 KIF12 KIF18B KIF20A KIF23 KIF2C KIF4A KIFC1 KLB KLF15 KLF5 KLF9 KLHL23 KLKB1 KMO KNG1 KNL1 KNTC1 KPNA2 KPNA7 KRT19 KRT222 KRT80 LAMA5 LAMB1 LAMC1 LAMC2 LANCL2 LAPTM4B LARP1 LBP LCAT LDHD LDLRAD4 LDOC1 LEAP2 LECT2 LEO1 LEPR LGALS3BP LGALS4 LHPP LIF LIMK1 LIPA LIPC LMNB1 LMNB2 LPA LPAR2 LPCAT1 LPCAT4 LRATD2 LRCOL1 LRG1 LRRC1 LRRC20 LRRC28 LRRC31 LSM11 LYPD1 LYSMD4 MAB21L4 MACROD1 MACROH2A2 MAD2L1 MAGIX MAL2 MAP3K11 MAP3K13 MAPK13 MAPRE1 MARCHF2 MARCKS MARCKSL1 MARVELD2 MASP1 MASP2 MAST3 MAT1A MBL2 MBLAC1 MBNL3 MCHR1 MCM10 MCM2 MCM3 MCM4 MCM5 MCM6 MCM7 MDK MDM2 MELK MELTF MESP2 METRN MEX3A MFAP3L MFSD2A MGST1 MIS18A MISP MKI67 MLXIPL MMD MME MMP11 MMP14 MMP7 MMP9 MOCS1 MOGAT2 MOGAT3 MPC2 MPND MPPED1 MPZL1 MROH2A MRPS17 MSC MSH2 MSI1 MSMO1 MST1 MSTO1 MT-CYB MT-ND6 MT1A MT1E MT1G MT1M MT1X MT2A MTARC2 MTCH2 MTDH MTHFD1 MTMR14 MTSS1 MTTP MUC1 MXD3 MYBL2 MYO9B MYORG MYRF MYRIP NAA20 NAA40 NAGS NAP1L1 NAT2 NCAPD2 NCAPG NCAPH NCEH1 NCK2 NCOA2 NDC80 NDRG1 NDRG3 NDST1 NDUFAF6 NECAB3 NEK2 NEURL1B NEURL3 NFATC2 NFE2L3 NHERF2 NHSL3 NIBAN2 NINJ2 NIPAL1 NLGN4X NNMT NOP56 NOTUM NPM3 NPNT NPTX2 NR1I2 NR1I3 NR2F6 NRBP2 NRDE2 NRM NRSN2 NT5DC2 NTN1 NTS NUDT1 NUDT7 NUF2 NUP210 NUPR1 NUSAP1 NXPH4 NYNRIN ODC1 OGDHL OGFR OGG1 OIP5 OLFML3 ORC1 ORM1 ORM2 OSGIN1 OTC OVOL1 OXER1 P2RX7 P3H4 PAFAH1B3 PAH PAK4 PALMD PAOX PAPLN PAQR4 PAQR5 PAQR9 PARP14 PBK PBLD PC PCCB PCGF5 PCK1 PCK2 PCLAF PCNA PCP4L1 PDE2A PDK4 PEBP1 PEBP4 PEG10 PEMT PEX11G PFKFB1 PFKFB3 PFKP PFN2 PGBD1 PGLYRP2 PGPEP1 PHAX PHF19 PHLDA2 PHLDB3 PHYHD1 PI3 PIGM PIGS PIPOX PITX1 PKDCC PKIB PKLR PKM PKMYT1 PLA2G12B PLA2G2A PLBD1 PLEKHB1 PLEKHG6 PLG PLK1 PLP2 PLPP2 PLTP PLXNA1 PLXNC1 PM20D2 PMEPA1 PNMA1 POC1A PODXL2 POF1B POLD1 POLE2 PON1 PON3 POR POSTN POU2AF3 PPARGC1A PPM1E PPM1M PPP1CA PPP1R18 PPP2R5A PPP2R5D PPP6R2 PPT1 PRAP1 PRC1 PRIM1 PRKCD PRLR PRMT1 PROC PRODH2 PROZ PRPS2 PRR11 PRR15L PRRG4 PRSS3 PRXL2A PSME1 PSPH PSRC1 PTBP3 PTGES PTGES3 PTGFRN PTPN18 PTPN23 PTTG1 PXK PXMP2 PXMP4 PYCR1 QDPR QSOX1 RAB25 RAB34 RAB3B RAB3IL1 RACGAP1 RAD51AP1 RAD54L RAF1 RAMP1 RAMP3 RAN RAP1GAP RAP2A RAPGEF4 RARRES2 RASSF3 RBBP8 RBP4 RBP5 RBP7 RCAN1 RCC2 RCL1 RDH10 RDH16 RDH5 RECQL4 REEP4 REEP6 REN RENBP RETREG1 RFC1 RFC4 RFX5 RGN RGS1 RGS2 RHNO1 RHOB RHOV RIDA RIPPLY1 RMI2 RNASE4 RNASEH2A RNF145 RNF213 RNF8 RORC RPS6KA3 RPS6KB2 RRM2 RTKN RTL8A RTL9 RTN4RL2 RTP3 RUNDC3B S100A11 S100A14 S100A6 S100A9 S100P SAA1 SAA2 SAA2-SAA4 SAA4 SAC3D1 SACK1D SACK1G SACK1H SAE1 SAMHD1 SAP30L SAPCD2 SAR1B SARDH SAT1 SCARB1 SCCPDH SCLY SCML1 SCML2 SCN8A SCP2 SCPEP1 SCRIB SCRN1 SCTR SDC2 SDS SEC14L2 SEC24A SECTM1 SEL1L3 SELENBP1 SELENOM SEMA6A SENP2 SEPHS2 SEPTIN4 SEPTIN6 SERINC5 SERPINA10 SERPINA11 SERPINA12 SERPINA4 SERPINA6 SERPINC1 SERPIND1 SERPINE2 SERPINF2 SERPING1 SERPINH1 SF3B4 SFN SFXN3 SGCE SGMS1 SGPP2 SH3RF2 SHARPIN SHBG SHCBP1 SHD SHLD2 SHMT1 SIGMAR1 SINHCAF SKA1 SKA3 SKIDA1 SLC10A1 SLC12A9 SLC13A2 SLC13A3 SLC13A5 SLC16A11 SLC16A2 SLC16A3 SLC17A2 SLC1A1 SLC1A2 SLC1A4 SLC1A5 SLC22A1 SLC22A7 SLC22A9 SLC23A1 SLC23A2 SLC25A15 SLC25A25 SLC25A44 SLC25A47 SLC26A1 SLC26A6 SLC27A2 SLC27A3 SLC27A5 SLC28A1 SLC29A4 SLC2A1 SLC2A2 SLC2A4RG SLC2A6 SLC30A10 SLC34A2 SLC35E3 SLC38A1 SLC38A12 SLC38A3 SLC38A4 SLC38A9 SLC39A3 SLC39A6 SLC43A1 SLC44A3 SLC46A1 SLC46A3 SLC47A1 SLC50A1 SLC51A SLC51B SLC52A2 SLC5A11 SLC6A1 SLC6A12 SLC6A13 SLC6A6 SLC6A8 SLC75A1 SLC7A9 SLCO1B1 SLCO1B3 SLCO2A1 SLCO2B1 SLFN13 SMARCD1 SMC4 SMIM13 SMIM22 SMO SMOC1 SMOX SNAP25 SNRPB SNTA1 SNTB1 SNX22 SNX7 SOAT2 SOCS2 SOD1 SORD SORL1 SOWAHA SOX13 SOX4 SOX9 SPAG5 SPARCL1 SPATS2 SPC24 SPC25 SPHK1 SPINDOC SPINK1 SPINT1 SPINT2 SPP1 SPP2 SPRING1 SQLE SRC SRD5A2 ST3GAL6 ST6GAL1 STAP2 STARD4 STARD8 STAT2 STEAP3 STEAP4 STIM1 STIMATE STK39 STMN1 STMND1 STX3 STXBP6 STYX SUCLG2 SULT1A1 SULT1B1 SULT2A1 SUV39H1 SYBU SYCE2 SYNE3 SYNE4 SYT13 SYT17 SYVN1 TAB3 TACC3 TAF9 TAOK3 TAT TBX10 TCEA1 TCEAL8 TCEAL9 TCF19 TCF3 TCF7L1 TCTA TDO2 TEAD2 TEDC2 TEKT5 TES TESC TF TFDP1 TFR2 TGFB1 TGFBR3L THEM6 THRSP TICAM1 TIGD2 TIMP2 TIPE1 TK1 TLX1 TM4SF1 TM4SF5 TM6SF2 TM7SF2 TMBIM1 TMC6 TMED3 TMEM100 TMEM106C TMEM132A TMEM14A TMEM150B TMEM176A TMEM176B TMEM220 TMEM41B TMEM45B TMEM51 TMEM54 TMEM74 TMEM82 TMEM88 TMEM97 TMOD1 TMPO TMPRSS6 TMPRSS9 TMSB10 TMT1A TNFRSF21 TNFSF10 TOP2A TOR4A TP53INP1 TP73 TPM4 TPX2 TRABD2A TRAPPC9 TREM2 TRIB3 TRIM24 TRIM28 TRIM31 TRIM47 TRIM55 TRIP10 TRIP13 TRNP1 TROAP TSC22D3 TSKU TSPAN15 TSPAN33 TST TTC36 TTC38 TTK TTLL4 TTPA TTR TTYH3 TUBA1B TUBA1C TUBB TUBB2A TXNDC16 TYMS TYRO3 UAP1L1 UBD UBE2C UBE2Q2 UBE2S UBE2T UBXN10 UBXN2B UCHL1 UCK2 UGT1A1 UGT1A3 UGT1A4 UGT2B10 UGT2B15 UGT2B4 UGT2B7 UHRF1 UNC93A UPB1 UPP2 UROC1 USH1C USP1 VASP VCAM1 VDAC1 VEGFB VIL1 VSIG10 VTCN1 VWF WASF1 WDR54 WDR55 WDR72 WDR76 WNK2 WNK3 WSB1 WWP1 XDH XKR8 XYLB YBX3 YIF1A YJU2 YWHAQ YWHAZ ZBTB12 ZBTB42 ZC3H3 ZC4H2 ZCCHC10 ZDHHC16 ZFAND5 ZFP41 ZFYVE19 ZHX1 ZIC2 ZKSCAN3 ZMAT2 ZNF254 ZNF341 ZNF414 ZNF512B ZNF555 ZNF563 ZNF57 ZNF572 ZSCAN2 ZSCAN26 ZSCAN31 ZWINT ZXDB
